Source: Rummagene, which extracts columns of genes from supplementary tables. Genes are given as human symbols even where the study used another organism, and not in the table's order.

Genes (10): RB1, TP53, FHIT, CDKN2A, CCND1, SKP2, LIMD1, NKX2-1, PTEN, WWOX
Column: 1755-8794-2-43.nxml--Gene
Caption: "exclusively amplified" (k = 7) or "exclusively deleted" (k = 3) recurrent CNAs (Table **4**)  Oncogenes and tumor suppressor genes known to be associated with genomic changes in lung adenocarcinomaFHITLIMD1hTERTSKP2EGFR-1c-METc-MYCCDKN2APTENCCND1RBNKX2-1WWOXP53E2F

Paper: PMC2718000
